Paper: PMC6929353
Gene lists read by software from the paper's tables and supplementary files (Rummagene). Names were converted to human gene symbols, whatever the organism studied; row order is not kept.

Column: 12864_2019_6377_MOESM8_ESM.xlsx-A-Unnamed_2
Caption: and Chromogranin A CGA (Fig. 6a). Another network indicated that 42 circRNAs could sponge 4**8**  Additional file 8: Table S8. A. The p-value of each ceRNA interactions related to pituitary specific genes. B. The p-value of each ceRNA interactions related to heat stress genes
Genes (5): GH1, GHRHR, FSHB, PRL, CGA

Column: 12864_2019_6377_MOESM8_ESM.xlsx-B-Unnamed_2
Genes (11): HSF5, HSP90AB1, HSPB8, HSPA13, HSF4, HSPA4, HSF1, HSPBP1, HSPA12A, HSPA9, HSPB7

Column: 12864_2019_6377_MOESM3_ESM.xlsx-sheet1-Unnamed_28
Caption: expressed circRNAs in the sow pituitary between the TN and HS groups (Additional file **3**)  Additional file 3: Table S3. The information of differentially expressed circRNAs
Genes (35): CEP290, SNX30, CDH10, ARHGEF6, SYCP2, SLC25A14, UTP20, IGDCC4, AGL, RASAL2, DPY19L2, ASXL1, OPRK1, SRBD1, ANO10, NELFCD, CCDC175, DNAI2, CACHD1, WDR36, CDKL4, RFX4, NFATC2, ADAM23, OSBPL6, GYS1, MTO1, INPP5B, NDST3, MEST, TOM1L1, GPCPD1, WSCD1, PHF8, TBX19

Column: 12864_2019_6377_MOESM9_ESM.xlsx-A-Unnamed_6
Caption: orthologs (http://asia.ensembl.org/biomart/martview/) [11]. We found 68.51% of pig pituitary circRNAs have human orthologs, whereas 54.**9**  Additional file 9: Table S9. A. Orthologous circRNAs among pigs and humans with one to one orthologs analysis. B. Orthologous circRNAs among pigs and mice with one to one orthologs analysis. C. Orthologous circRNAs among pigs and humans with blast analysis. D. Orthologous circRNAs among pigs and mice with blast analysis
Genes (2232): TRNAU1AP, FBXO21, MBD2, MACC1, ZMYND11, CLVS1, TAF11, RFC5, PCYT1A, CCNJ, RDX, TMEM168, PIKFYVE, DENND4A, TMEM182, RBM39, YAP1, CCNH, LSG1, CDH18, BIRC6, DNAJC3, DICER1, DTNB, SETBP1, ANKFY1, TEP1, JMY, FNBP1, SIPA1L2, PPA1, RNF19A, CCDC15, MBNL2, FUBP3, LMNB2, TTL, HDAC5, PALS1, LRP4, MID2, PHEX, PEX1, CLK2, CLK3, GABRG2, CTTNBP2NL, FBF1, GKAP1, DDX52, GRIA3, KANK3, PCCB, KIF1B, FANCA, CFAP91, UBA7, MSL3, VPS53, FBXL4, METTL15, OAT, THOP1, BAG1, PIGU, NPTN, DAB1, DERL1, GPD2, ERP44, MDC1, SLC35A1, BRMS1L, TOM1L1, ZNF652, SULF1, FOXN3, PCDH17, DNAH1, HSPH1, ECD, SIN3A, CACNB1, LNPEP, SCNN1A, TSLIG3B, MICU3, ARRDC3, DECR1, CC2D2A, CAMSAP2, RBM34, FKBP5, FAM135A, KHDC4, TLE4, PABPN1, GRIA2, EEA1, CPNE3, RICTOR, LARP4B, TRMT11, CBL, TMEM260, AIMP1, RAB11A, OSBPL11, UTP6, MIER3, SLC33A1, SVEP1, BCAP31, IFT52, HOOK1, PAIP1, RAB21, EPS15L1, CPNE8, SAFB, AHCTF1, PPP2R5A, HM13, ATP8A1, KATNA1, SIK3, RUSC2, TBC1D5, SHQ1, TACC2, NCOA4, PRPS2, ACACB, SPATA7, PKD1, DLG1, TTC28, TEX10, DDX21, ATRNL1, FRA10AC1, PLAA, ATP6V1C1, TOP1, NEMF, KAT7, PIK3R4, HSDL2, DYNC1I2, PRKCI, DPYSL2, TMEM131, ACAT1, CNNM3, USP45, AKT3, CEP120, ZFHX4, GTF3C6, UBQLN1, GOLGA5, ATG13, AGGF1, UBA5, ACVR1, DESI2, PUM2, SLC9A6, NNAT, RAD23B, ANO4, IRAG1, ZDHHC20, PIK3AP1, KHDRBS1, DDI2, PSMC3, BMAL2, CHMP2B, NFAT5, BBS2, BLTP2, TAOK3, RBBP7, SLC12A8, GTPBP8, GARRE1, ATP2C1, AATF, KLHL28, KDM1B, XPO7, AKT2, MDM2, HADHA, PRRC2C, TMEM120B, SNTB2, SETDB2, DLD, MED21, PTPRJ, EPB41L1, MAP2, MBTD1, ABCF2, KAT6A, CYTH1, EIF2B3, RPRD1B, MYO5C, TNKS, ENPP1, SUPT4H1, EPB41, DENND5A, COG1, SLC25A17, WDR13, TTC13, TET2, STT3B, HIVEP1, SPEF2, KIF24, LRGUK, ARHGEF11, PARP1, EIF4E, RAPGEF2, MID1, LMBRD1, TNPO2, ARMC2, TCP1, COPS2, HPS5, AP3S2, STAT5A, DENND2B, GPATCH2L, CTR9, NF1, SDHC, CALCRL, WIPF2, PTPN13, CNKSR2, TMF1, TXNRD3, DNAI2, SLC35B4, N4BP1, WASF2, LIMK1, SPRED1, OSBPL9, GOLGB1, MTX2, BMP1, ABCD2, MTRF1, CHD4, APLP2, MINPP1, AFTPH, CDC14B, SNAP91, ANKRD55, NFASC, FAM13C, CHD8, PTK2B, COQ6, SON, TBX19, TAMM41, SLC38A11, ERH, MYO5B, NT5C2, MYSM1, FAT3, C4BPA, LYPD6, CCDC138, APPBP2, RNF144B, UBE3A, ZBTB11, DOP1A, ASAP2, STK33, OSBPL8, ELAPOR1, CD109, HERC1, MAPK9, OBI1, SPRED2, TTI2, TCTN1, ADD1, POT1, SRFBP1, CDKL5, HIF1A, ABCE1, MTNAP1, NR3C1, NDRG3, CCDC14, ODR4, HSD17B12, DOCK5, DZIP3, RSPRY1, FBLIM1, ELF1, MED14, NAP1L1, EIF4E3, DDX60, PABPC4, MTREX, CALCOCO1, LRP12, MYO6, NBR1, CDK14, GK5, ZDHHC15, TUBD1, SOS2, PRKD2, ARHGAP20, MAP3K15, UBLCP1, RPN1, TRPC3, TRAPPC13, DPYD, FAM169A, VEPH1, LNX1, TIAM2, CA5B, GAB1, PHF12, SESN1, MAGT1, TIAM1, SLC35B3, RIMOC1, GLUL, CARM1, UPF3B, ENPP2, DEPTOR, EFTUD2, DOCK9, HAT1, WASL, FAF2, GSK3B, MTMR10, RCBTB2, HNRNPM, RAB10, AAGAB, RSF1, IFRD1, DNMBP, PLD1, UACA, SPICE1, SF3B1, RINT1, IL4R, SH3KBP1, GPBP1, ALG6, UFSP2, TTLL1, UTP18, EXD2, EIF2B5, UBA6, ADAM23, SLC35F4, ARID4A, IFT140, LRPPRC, YTHDF2, NFYC, MRPL47, FBXO11, NPR2, TNPO3, MAN2C1, CYFIP2, ZC3H6, UNC5D, TCF4, HMGCLL1, DTNBP1, ZEB1, USP28, ERBB2, INPP5F, DCX, CEP85L, SARNP, NDUFV2, ESCO1, VPS26A, ZC3H8, ARHGAP28, NSUN6, GABRB2, CLK4, MAPDA, CSGALNACT2, ERGIC2, TRPC4AP, NEDD4L, NUP153, EWSR1, GLCCI1, AEBP2, SYMPK, GULP1, PAK2, CNTN1, ANKRD2, STAG2, MAP2K4, TCERG1, DYNC1LI1, DEGS1, POLI, DNAJA2, TBC1D15, MAOA, ZNF282, THOC3, TMEM8B, ACAP2, ADHFE1, NPAT, PDE4D, TRRAP, DDX46, ACOX1, TBPL1, PRCC, FOXO3, SRP68, SYT16, TMEM116, DARS1, PIP4K2A, RNF145, EML6, SLC4A1AP, RANBP17, ABHD5, GTF2A1, U2SURP, AREL1, PPP3CA, USP25, AXIN1, ZRANB1, UBE2J2, POLK, MBNL3, PTPN4, ST13, KLHL1, ARL1, FBXO8, MAPKAPK5, MPHOSPH10, PARP9, KRIT1, RBM33, C19orf47, ME1, RCL1, GLRX3, TLK2, PTBP3, EOGT, FCHO2, RAB3GAP1, BDP1, RAP1A, BCLAF3, DDX17, SYAP1, NUFIP1, MICU1, CAMTA2, OXCT1, PPP1R21, KATNAL1, ATAD2, WDR36, FBXO42, PDIA5, RAVER2, NCOA6, KCMF1, EDEM3, TRIP4, SNX9, CWC27, TAF1A, ARGLU1, CAB39L, ZFR2, COL14A1, UGDH, COG6, ANKRD28, BAZ1A, WDR19, AGO4, FAM91A1, KPNB1, OLA1, SLC35F5, ZSWIM6, DNAJC10, DCAF17, SAMD8, FUZ, SEC24B, GBA1, AMPH, MPZL1, ZNF383, CSNK1G3, CNOT7, FAM193A, G2E3, SGCB, ABCC5, SFXN4, GTF2E2, RIMS1, STT3A, ANO10, ACAT2, ARIH1, STX17, OPA1, CPSF3, USP33, SIDT1, RPS6KA6, NSUN7, SCARB2, DNAJC13, COL19A1, L2HGDH, METTL13, TMPRSS7, GHITM, MLLT1, SAV1, KLHL12, POLH, SCUBE2, PCGF3, PLXNC1, RNFT1, SLC9D1, TET3, REPS2, NCOA3, ZPBP, UBA3, ARHGAP35, APIP, AMOT, DCUN1D2, PTCD3, GORASP2, MX1, EXT2, PSMG1, USP24, DHX15, ARHGEF9, AGK, DNAJC1, TNPO1, NAA16, OPTN, WDR35, SLC38A1, EPS15, PPIP5K1, GRAMD1C, ANAPC5, METAP1, CDC40, CNOT6, SNX14, DEPDC1B, SPRING1, PPP6R2, BTRC, LEMD3, ORC5, CPEB3, ASPM, ARFGEF1, JMJD1C, EAF2, DDX42, MTHFD2L, PKN2, MRPS27, APLF, ZNF292, SUMF1, CARS1, RNF180, HNRNPA3, GALC, SNX24, GALNT11, OSBPL10, RUNDC3B, RPL3, RILPL1, GPR180, GTPBP1, MSH4, CHM, SRSF11, FDFT1, ACSS3, SLAIN2, COL11A1, FAM117B, ELK1, CDH4, FAM124A, ASNS, TNIK, SUCLG1, ZFYVE9, FAN1, ZKSCAN1, CRY1, STON2, QKI, PPP2CA, CCSER2, SGPL1, A2M, RAPGEF5, C6orf89, ABLIM2, LARP4, TMED8, SIRT1, ZFAND6, PDIA3, FCHO1, IDH1, MTMR2, EHBP1, CACNA1E, MTR, IDE, ZNF280C, SETD4, CKAP5, QSOX1, BLTP1, CTTNBP2, RIC8B, SCN9A, GIN1, TARS3, PTPN9, CDC42BPB, DNAL1, CTNNA1, SNRK, DPP8, CUL2, PACRGL, PPP1R36, WDR70, PREPL, ATG2B, DCHS2, LMBRD2, SLC26A4, KALRN, DCTN1, FHIP2A, USP36, TTC1, RNF130, CBFA2T2, WDR12, TMEM128, TMEM126A, TGFBRAP1, KIF20B, ANO6, IGHMBP2, CDK7, MSMO1, RB1, ZFAND4, RNF121, CCNYL1, LRRC40, CDC14A, MAP4K3, VIRMA, HP1BP3, ZCCHC2, ADIPOR1, ADD3, TTC39B, STS, OSBPL6, PARD3, TESK2, RBM5, PRKCE, KAT6B, LTBP1, COPS3, TRMT1L, SCN3A, ADCK1, ANTXR2, C1orf50, RNF2, SLC9B1, CACNB2, MMS19, EDC3, LMAN1, BCL2L13, YEATS2, RFX4, USP53, PPP6R3, PARP8, BRD8, CRLF3, FBXO38, OTUD4, MAPK10, FANCI, USP12, TANC2, SRGAP1, HEATR5B, PPP1CB, XPO1, LIN54, IGDCC4, TASOR, LONRF1, PPP2R1B, SNRNP40, MECOM, BMPR2, PEX3, SETD2, CRIM1, RAB27A, GTF2IRD1, NDUFS1, STRBP, RELCH, ADAR, UNC80, ABHD2, CLNS1A, SPOCK3, ARSK, G3BP1, SLCO4C1, TSC2, NELL2, TENT2, AMOTL1, EML5, MORC3, SSX2IP, ATP5PB, GABRA2, MED1, CCDC81, SLC9A2, STAC, USP9X, CHFR, GUCY1A2, ACAD11, NISCH, SPPL2A, TBL1Y, HNRNPH3, HTRA1, ENAH, NOL10, CEP76, RHOT1, RBL1, OSGIN2, ANKIB1, NPAS2, CERKL, ARL6, PDAP1, LRRFIP2, ITGA1, RLF, FAM171B, TFRC, SMARCA1, PIK3C2B, VPS13A, SNAPC3, CPT2, AMZ2, PCMTD1, SRBD1, RHOBTB3, VRK2, FMNL2, TMOD3, ARID4B, DPF2, NIBAN3, POSTN, CDKAL1, SYNE2, PAFAH1B1, RPS6KC1, PWP1, GOLGA4, NCOA7, AP2A1, NFATC2, NAA35, WDR75, NFXL1, DCP1A, NCKAP1, PGLS, NUP155, DCLRE1C, TRIM23, SEC31A, VMP1, MBNL1, PLCL1, ACO1, ITGAV, EIF2AK3, VCL, SLC22A23, DNAJC6, DOP1B, SYDE2, EIF4A3, CREBBP, CACNA2D1, MTF2, GRIK1, TACR3, KIAA0319, ZMYM4, ERI3, SMARCA2, KLHL5, CEP63, CSDE1, RCOR1, IK, SCAF8, SLC41A2, ANKRD12, LEO1, HFM1, MTHFD1, THOC7, CHD7, ALKBH8, PRDM5, RNF138, GMPPB, NAMPT, NARS1, ADGB, SHPRH, COMMD1, TRAK1, TOP2A, LRP6, PAPOLA, CAPN7, ARHGEF12, C18orf54, BRAF, KANSL1L, DIS3L, FSD1L, SORCS3, ACTR3, IFT56, FAM20B, EFCAB7, HUWE1, PLCH1, HADH, PAPOLG, TUBG1, RUNX1T1, SEMA4F, NFE2L2, IFT57, FBXO9, FLVCR1, AMBRA1, MAGI3, FBXW4, GDI2, MICAL3, SCRN1, CREG1, DNAJA3, MACROH2A1, PPEF1, ST18, NAA15, SLC30A9, CABLES1, NUB1, SLC38A6, MAP3K14, TMEM39A, UBXN2A, CCNY, ZNF713, GDAP2, XRCC4, TMEM87A, MTMR7, WRAP73, NAT9, METTL9, ASAH1, ANKRD44, HCLS1, LCA5, TRAF3, RMND1, MAP1B, CYRIB, KCNT2, STYX, TIPRL, ZNF608, RAB11FIP4, SEC24A, POU2F1, SMC4, ZNF410, ARHGEF26, PPP2R2B, RNF149, SORCS1, DPY19L2, NGLY1, SLC25A26, CAPNS1, ABCB10, ATXN2, EEF2, UST, ZNF106, GALNT16, CASP3, SBNO1, PSIP1, DIP2B, LIMS1, DSCAM, GTPBP10, ZDHHC23, SND1, EI24, ZFYVE26, DDX3X, CBLB, GPHN, SLC16A9, ATOSA, GRIK3, RAP1GAP2, SWT1, MLF1, TTC23L, ABL1, ATIC, FRRS1, ATG16L1, RECQL, SETX, ARID2, SMAD4, HSD17B11, APBB2, ARHGEF6, CNTN5, ATP5F1A, DDX19B, THRB, RPS6KA3, AKIRIN2, SFI1, MYCBP2, DEK, UBE4A, KDELR1, HSF2, USP7, NPC1, SLC25A40, MRPL13, ATR, AZI2, PLCE1, SPPL3, MPHOSPH8, ZNF217, CREB3L2, TRPM3, ROCK1, APPL2, UNC13B, TATDN1, ARHGAP26, PREX2, TMC7, TBC1D8B, B4GALT6, PCYT1B, MYO10, MSH3, ODF2L, MYO5A, PTCD2, GFM1, UVRAG, NOC3L, MBTPS2, MLH1, TMTC4, P4HA1, SMC6, TRAPPC4, LCORL, PAPSS2, SLC30A7, NNT, TCTN2, MAN1A2, SHOC2, TERF2, FANK1, PI4K2A, PDHX, ACTR2, CSNK2A2, UTP20, FERMT2, DLST, GPN3, GANC, STOX1, DNAH10, SRPK1, USO1, RPRD1A, STRN, APOOL, ACO2, MAGI1, NR2C1, POLR1B, IQCB1, TMEM141, IPO8, HSPA4L, SCNN1G, QTMAN, ALDH9A1, ODAD4, PRKACA, NME7, MACF1, NUP214, ZNF333, HEATR5A, PDLIM5, SLC29A1, GYS1, ZNF18, RBM17, HMGCS1, RNF10, PIGX, PBX1, ANKRD42, FKTN, ANGEL2, SNX16, ZNF395, CHD5, DHX32, YME1L1, MCCC1, DSTYK, SYNJ1, C9orf72, RBMS2, INO80D, USP6NL, TYK2, WDR76, CREBRF, GLG1, RNF150, LMNB1, ZC3H14, CACHD1, LRIG1, PKHD1L1, SMAP1, DCAF10, SLC27A6, CHD1L, DNMT1, NCOR1, RAB3IP, EXOC1, BRD4, HSF2BP, CHTOP, FAM114A1, DDX39A, AP3B1, EBAG9, TBC1D19, DIXDC1, KIF18A, WDR47, SLC45A4, PDHA1, FANCM, RHBDD1, GRIK2, TFIP11, MORC2, AMMECR1, LRCH2, IFT74, ARMH3, SMAP2, HAUS1, SYT1, BORA, EEF2K, TLK1, AGBL3, EFEMP1, DPY19L4, TAPBPL, MON2, MGAT5, MIB1, SATB1, UBE2J1, DCK, CPQ, WBP11, ARHGAP12, CTNNAL1, GGT7, CMPK1, MTM1, PGM3, ANP32B, CHUK, FBXL20, LAMP2, BMPER, EXOSC1, RTN1, F8, CUX1, PTGES3, SCAI, ALDH18A1, DARS2, PSAP, PTH2R, ZNF558, SCAPER, ORC4, NMT2, ANKRD40, DBT, PSPH, SPTLC2, MED6, PGM2L1, QSER1, RNF38, EIF3M, TSHZ2, NANS, SERPINE2, LARP1, CHD2, PGM1, SCARB1, PDE10A, MRPL48, KCNN2, EIF4ENIF1, SLC4A7, PRPF39, ENOPH1, FAM184A, SMS, LAMC1, FZD3, CPD, HCFC2, MBD1, PPP1CC, TUFT1, TOP6BL, ANXA5, CDC5L, POLR3D, BBS7, KIF27, PTPRK, DCUN1D1, STAMBPL1, ENTPD5, TRAPPC9, JAK2, ACADM, PTPN1, ACSL1, FAM131C, MGRN1, DST, UFC1, TATDN3, SSH1, TMX4, TDG, SLC4A4, FOXP2, EIF1, RABGEF1, PRR11, EIF3I, MTO1, CCDC50, SEC63, CHL1, EPC1, UBR1, SMARCA5, PRPF40A, CFAP263, STX5, EAPP, WRNIP1, PRKAB2, TENM3, PTPN11, WWP1, PDCD4, EXOSC10, PLA2G7, ZMYND8, BAZ2A, NUS1, EFCAB6, RC3H1, PPIG, SRP72, CFLAR, NID2, INTS10, TP53BP2, PSMD12, LSM14A, CAPRIN2, ANGPT1, CLIP3, UEVLD, STK17B, GREB1L, GARS1, ATP7A, PAAF1, RUFY2, HERC3, MTFR1, EP400, FANCD2, DNER, PHF20L1, UROS, MPDZ, CYP2U1, HNRNPU, SH2B1, QRICH1, ZBTB10, IBTK, ACBD5, SCAP, TSPAN3, IRAK3, SWAP70, SERPINI1, GOSR1, KLHL3, PARG, SCAMP1, ZBBX, ETFA, POPDC1, AP1G1, CRBN, PPP2CB, ZNF280D, GRAMD1B, C2orf76, GPCPD1, CCDC6, GTF2H1, LYRM7, VCAN, ELP1, ASXL2, CCDC170, RIF1, PCDH15, HNRNPH1, KCTD1, MGAT4A, R3HDM1, PSMA4, ELAPOR2, SAE1, PLCB1, HABP4, FAM199X, SLC46A3, RPL17, ADAMTS9, LRRC1, RALBP1, NUDCD3, DEPDC5, ESRP1, NSUN2, SIPA1L1, DPY19L3, GUF1, NAA10, ABHD6, ATP13A3, PHLPP1, ATG3, EIF3A, GSTK1, UNC119B, TRAP1, DCP1B, MTIF2, MFSD8, MOB1B, SETD5, CEP78, SUZ12, KDM3A, PHKG2, IQUB, CHD1, XPC, CHST15, ARHGAP21, THOC2, TAF2, SRP54, CTNND1, POLR2B, CUL5, APC, KTN1, YTHDC2, WDR48, WDFY3, EML4, SPAST, SVOP, UBE2G2, REPS1, DHX36, USP16, SMU1, ARFIP1, ANKRD6, ABL2, FUT8, GCC2, LMAN2, XRCC6, SART3, WRN, NOL4, ADCY2, MIIP, MIER2, EZH2, TM7SF3, WSB1, MFN2, AHI1, CCNI, INTS2, LGR4, TM9SF3, RASAL2, KLHL24, TRIP11, NPEPPS, BAZ1B, OTOGL, PRKAR2A, HK1, TXLNG, CPE, PRPF19, SOCS7, NKAP, EIF4A2, SMAD2, HERPUD2, SHLD2, PTAR1, FBXL5, CEP70, SERGEF, MYEF2, PCF11, TMX3, PPFIBP1, NUP133, GNRHR, CDK13, NOB1, GEMIN5, LPGAT1, SCYL3, WSCD1, LRRIQ1, CPT1C, TTC39C, DPY19L1, LAS1L, TOX3, UBE3B, PLEKHA1, VPS4B, PXK, APP, SLC15A2, OTUD7B, TBC1D8, EFCAB5, TC2N, DDX18, XRN1, ACSL3, SYT10, SEC14L1, RRP15, ETFDH, STX6, ARFGAP3, ZNF512, ANKDD1B, GPD1L, TDP2, SLC35F2, TP53INP1, ARPP21, NET1, SGTB, ARCN1, PCMT1, ICA1L, NEK3, FGF14, CNGB1, FADS1, RAB3GAP2, SFMBT1, TRMT2B, CREB1, SUPV3L1, ADAMTS6, ZMYM5, MCM2, P4HA3, FAR2, ETV1, DOCK3, XPR1, CLPX, KDR, SUGT1, DNAJC2, VASH2, MMP16, SH3D19, PLA2G4A, RNF111, FAT1, SLC36A4, FCHSD2, EXOSC7, AP1AR, PPP2R5C, YWHAZ, AFG2A, WNK1, CC2D1A, SUCLA2, ABTB3, PHTF1, FOXN2, AGL, ARHGAP24, ALG13, ATP6V0A2, BCAT1, DENND2A, TBCEL, IDH2, FAM185A, HECTD1, LRP8, PHF14, MKLN1, PHF8, CREM, VAPB, MYO1F, CCDC47, STAT3, EXTL2, MMAA, ARF4, DDHD1, ST6GAL2, MTMR14, RHEB, RECK, SNX5, GGNBP2, CDK12, MED12, UIMC1, ZCCHC7, ASRGL1, CADPS2, IMMT, ATP6V1A, BCO2, EPCAM, CBX1, MAP3K1, CCDC66, GUCY1A1, CLINT1, ECT2L, CCDC93, PTBP1, MCCC2, UBR2, AIFM2, DCUN1D4, RPP30, HSPA9, DHRS1, DDX6, MYH9, EP300, TXNL1, CDK15, HECTD2, TES, KCNMA1, AKAP11, PPP4R4, MAN1A1, SLC25A13, ATP6V1H, CDCP1, TMED7, NKTR, KIF5C, KSR2, HIPK3, AASDHPPT, SSB, RASA2, ANO5, WSB2, SLC44A5, CEP290, NEK9, BCOR, NUP85, BRD10, RNF11, AKAP8L, AP3M2, ITGB1BP1, CMAS, CAPS2, TRIM9, SLK, EIPR1, SLC22A15, TTLL7, ZNF583, GFM2, DHX16, RANBP9, RAP1GDS1, VPS39, NR1D2, NELFCD, BPNT1, USP30, RASGRF2, RNF14, PIGN, POMT2, OMA1, PSMC6, INPP4B, ZDHHC2, PCLO, CDC27, RBBP5, STX12, PRPF8, ESYT2, DNAH11, BUD13, RBPJ, UCHL3, RPS6KB1, NAA25, ZC3H13, OSBP, SNX27, HACE1, PRKAA2, KIAA1217, PPIP5K2, NUP98, ERC1, ATXN2L, MOK, UBE2G1, ELP2, ANKRA2, ACTL6A, TWF1, CENPF, FKBP9, BAZ2B, SUSD1, SDAD1, HELZ, CSNK1G1, BTBD7, PARP6, PHRF1, DCAF13, RNF185, PINK1, KDSR, FH, TBCD, SLC25A36, MAPK1, CDK17, PLCB4, DRG1, PTPN21, BZW1, PACSIN2, MTMR3, KRAS, CNTLN, ZNF207, VPS29, TRAPPC11, VAT1L, GRSF1, MAP3K2, PTPRB, GTF2F1, POF1B, C1orf21, FERRY3, TMEM161B, RUFY3, MTDH, C2CD3, UTP15, SEC62, PDK3, ACACA, MLLT10, SECISBP2L, NCAM1, PPP3CC, ALCAM, CLASP2, CEP135, EZH1, TASOR2, WDR41, NOP58, IRAK4, SIRT3, ARHGAP32, SMC3, FAM120A, CFAP251, CDS1, ADK, PLCL2, KIFAP3, CPSF1, MYT1L, SLIT2, ABLIM1, TENM4, DENND4C, TEX2, SEC22C, COPB2, RYK, FRMD6, LYST, CAPZB, FGF12, LUC7L, ENTPD7, PRDM10, PHACTR2, BLTP3B, TPK1, GDPD1, LRCH1, PTEN, HBS1L, CANX, ZNF827, OSMR, PDS5A, GBF1, RBM6, LRP11, ARIH2, CHORDC1, SFXN1, SPATA6, ZC3H15, TPR, IRF9, SH3GLB1, TUSC3, RIT1, RASA1, PSMA6, SENP2, WASF1, SETD3, OGA, CHEK1, FUBP1, NSRP1, EPM2A, PRDM4, AVL9, MCMBP, KIAA0753, WDHD1, FNBP1L, R3HCC1L, TYW5, TOP2B, SENP7, MASTL, ORC3, IL1RAP, WNK3, FHOD3, ALDH7A1, DPAGT1, EIF4G1, EIF1B, ARHGAP6, ABRAXAS2, ALOX5AP, RAB23, PRKDC, PLEKHA5, CEP164, DGKH, SLC4A8, GTF3C3, RAD52, ANK2, TBC1D22A, TESC, SETDB1, FKBP8, CDH7, BPHL, HYCC1, LUC7L3, THUMPD2, ZNF451, GPAM, TDRD7, XPO4, TNKS2, AFG3L2, UBXN4, MAP6, ARFGEF2, POLR3A, LIFR, STK31, ATE1, DYRK1B, TTC17, ZFYVE1, SPRYD3, SENP6, TEX14, USP8, ADAM10, LTN1, DNAJC16, FAM114A2, UNC13C, CNOT11, PDCD6IP, ANKH, DMXL1, RUFY1, RDH11, FBN1, LMLN, PSPC1, ASB1, ZZZ3, DNAJC21, ESRRG, TBCCD1, ARPC2, PITPNB, SCFD1, PAK1, FRAS1, RNF214, TRPM7, PTPRS, XPOT, SOAT1, SESN3, ARAP2, EIF4G2, SNX25, ASXL1, COPG2, SRGAP2, ARNT, ATP10D, VPS11, CFAP210, E2F6, CNIH3, CEBPZ, HELQ, METTL14, MME, MTOR, DMAC2L, PPHLN1, PABPC1, GRIN3A, NDST3, UBAC2, CNOT1, CYB5D2, CDC42, GALM, WDR7, BCKDHB, EXOG, MAP3K3, POGZ, MTMR4, ESD, TMC1, DIAPH2, RAPGEF1, PHACTR4, OSBPL1A, UBN2, RBM25, ALAS1, SLC8A3, VPS45, CCDC88A, HACL2, TRIT1, RASGEF1B, MAPRE2, KIF5B, LRCH3, SMG7, ZNF445, IL6ST, ABTB2, ATG14, CDK5RAP1, ANK3, DNAJC7, RPAP2, PSMD2, CDC42BPA, DDB1, ISOC1, HNRNPUL1, FBH1, HDLBP, IPO7, SLC26A8, CASD1, TRPM6, TMEM43, SIMC1, GNAS, VRK3, PRUNE2, SCAF4, RBM26, N4BP2, ZFPM2, IPO5, MYO1E, TAB3, INO80, SLC25A3, SLC12A2, SRPK2, PRCP, CFAP300, GLMN, CWF19L2, GOLPH3L, COPS7B, C5, TARS1, SLC9A7, MEF2C, IFNGR1, WIPI1, FOXK2, RORB, ATP9A, WDR62, GALK2, PKD2, METAP2, PRKD3, PAN3, PAM, CCDC62, HSPA13, FYCO1, SNAPC1, DMTF1, SLC9C2, OSTC, MPHOSPH9, AHCYL2, ERCC6L2, NIN, MAN2A1, PRKAR1A, NDFIP2, CCT2, DZIP1, SUCLG2, DSG2, FRMD3, ST7L, ELAVL2, SLC38A9, PPIL4, HSDL1, TAB2, WDR91, SEC23A, NSDHL, SEC23IP, ACER2, TMTC3, DHX40, USP43, DET1, TUT7, CPEB4, CDH10, ELF4, SCN2A, FYTTD1, RNF128, FAF1, CUL1, TUBE1, ECPAS, PTDSS1, FAM81A, TBC1D14, PRKCH, ME2, AASS, BLZF1, ANKRD17, CAT, SLC25A43, HMMR, DCP2, FXR1, INVS, TPD52, XPO6, SCML2, TMEM59, TXN2, MEMO1, JHY, SYTL5, ST7, PM20D2, GHR, RABEPK, ELL2, SNX30, MALT1, RBBP6, ARL2BP, CASK, MVP, NIPBL, PCID2, EFHC1, RSL24D1, MAPK6, GGCX, SNX13, KANSL2, TRA2A, MFSD11, HDAC2, ECH1, POLR3GL, BCAS3, CPED1, NSMCE4A, HSPD1, ANKRD27, MLLT3, GANAB, SYNCRIP, HSP90B1, PRPSAP1, RAB3C, ABCB5, ANKRD46, DROSHA, SLC39A6, WAC, SLC44A1, IFT172, SYNRG, EPRS1, SLC19A1, ESS2, FBXO4, ARHGEF3, METTL5, ERCC8, XRCC5, DDX50, DERA, STXBP3, INPP5B, PDE7B, BSDC1, COPA, ERCC6, NSUN3, RIOK2, VEZT, TMEM33, NUP210, CYP51A1, IMPACT, ANAPC7, STIM1, ZBTB8A, CDKL4, SLC22A3, ZW10, ADAM28, NUCKS1, THSD7A, ABCA5, GRIP1, GTF2I, NDUFS2, CLIP1, KHNYN, HELB, SENP1, USP37, EMC2, DHRS3, ALK, ZNF609, PRKCA, P2RX4, NPHP1, STARD7, CHAF1B, INTU, VTA1, ELK4, SGSM1, MEST, INTS8, CROT, PRR14L, KIF21A, GALNT1, SCN8A, ATG4C, CLIP4, HEXB, DIAPH1, SKAP1, ZNF704, AKR1B1, PECR, MRPL39, KDM3B, TTC14, PTPRR, FASTKD1, ATG7, SYN1, PUS7L, ERMP1, CCT8, TANK, TTBK2, PPIL6, RIC3, YIPF1, AP1S2, MTMR1, TEX9, DLAT, CNOT2, GART, FAH, NFIB, RYR2, SDK2

Column: 12864_2019_6377_MOESM9_ESM.xlsx-C-Unnamed_4; 12864_2019_6377_MOESM9_ESM.xlsx-C-Unnamed_7
Genes (1393): CPEB3, C2CD3, CNOT6, PTPN4, MLLT10, SRP54, PABPC4, CCDC138, KIF1B, DCUN1D4, ARHGAP26, ACAD11, TRAPPC9, EML4, SYT10, MTIF2, GARS1, ANTXR2, GUCY1A1, OSBPL6, IPO8, ATRNL1, PWP1, SLC33A1, FUBP1, CCT2, PHF8, RASA1, ZMYND11, SNX5, EFTUD2, MMS19, PITPNB, OPTN, CYP2U1, HIF1A, USP24, HNRNPU, CHD1L, TTBK2, ZFYVE9, RBBP7, DNAH1, AGL, ZNF280C, CSNK1G3, KIF5C, AGO4, SECISBP2L, EIF4E3, FAF1, ZRANB1, ACAT1, RUNDC3B, HCFC2, CEP120, GALNT1, MAN2A1, BTRC, HSPA9, ZNF207, SYMPK, DCX, NKTR, SNX27, ABCE1, RPS6KB1, GABRA2, PTCD3, TTC39C, ECPAS, UEVLD, CARM1, ACO1, MAOA, BZW1, CKAP5, ABCC5, GIN1, AFG3L2, ARRDC3, ALDH18A1, FAT3, SHQ1, NUP214, CEP135, VPS4B, DIAPH2, PRCC, RNF214, TPR, ZNF451, UBXN4, EZH1, ABCA5, HNRNPH1, MAP2, ANAPC7, ENOPH1, PARG, MORC3, PHF14, ADCY2, FAR2, TAB2, CASD1, ATIC, ALKBH8, RYR2, KCMF1, SLC35F2, BDP1, MON2, INTS10, PLEKHA5, FBXO4, CACNB2, SNAP91, ZFYVE1, MTHFD1, LUC7L, OSBP, SRBD1, CCNYL1, CDC14B, FERRY3, GPBP1, CCDC81, MAPK1, ATP6V1A, CREBRF, TET2, PRDM5, DERA, SHPRH, MYH9, NDUFS1, LAMC1, C18orf54, APBB2, LIN54, NDFIP2, EAF2, PHTF1, CDC42BPA, IFT52, TRPC3, HACE1, UTP15, MVP, INO80D, DDX46, TM7SF3, SLC22A15, NUP210, DIP2B, PRPF39, KLHL1, RAB3GAP1, COG1, MAPRE2, EFEMP1, FCHSD2, SLC12A8, FBXO11, HDAC2, ZNF292, AIMP1, YEATS2, SCAI, FAM193A, RASGEF1B, SRPK2, ELAPOR2, ATXN2, GTF2H1, ABLIM1, DEPTOR, NFATC2, SF3B1, MID2, UBN2, BAZ1B, AVL9, MBTD1, TMTC3, MSH4, KDSR, RBBP6, IDE, ATP13A3, SBNO1, MYO10, PTPRK, GUF1, ALCAM, ATP6V0A2, HMMR, CAPN7, SLC25A36, TES, GORASP2, ARID4B, RIMOC1, ALDH7A1, APLF, COPA, SIMC1, ACTL6A, EML6, TMEM59, DNAJC10, MYSM1, HPS5, UVRAG, VCAN, PLCE1, DHRS3, LMAN2, STK31, TASOR, RPRD1B, STYX, USP25, TLK1, TRPM3, KIF21A, FAM81A, TMEM33, PPHLN1, ACACB, TMEM168, KAT6B, LNPEP, PHF12, USO1, WAC, PLCH1, IQCB1, STX12, EZH2, STOX1, PPP3CA, MACC1, DOCK3, RAB3GAP2, DDX6, IDH1, IGDCC4, ARFGEF1, CNOT7, SOCS7, PTBP3, LRIG1, NR1D2, TMF1, CPSF3, KLHL28, SCAF8, NUP153, CRIM1, NCOR1, ARAP2, LCA5, HBS1L, COL19A1, RNF145, ANO10, PRKDC, HADH, MTMR2, ZNF410, TEX9, GTF3C3, SYNRG, ESD, PCYT1A, ZNF217, FBXO9, ERMP1, OSBPL9, USP36, RAVER2, MAPK6, RPRD1A, PDS5A, CDKL5, DCAF10, STT3B, HEATR5B, APPBP2, TRA2A, RUFY1, TTC14, GTPBP10, RBM39, ZNF609, TMTC4, CHUK, CYP51A1, UPF3B, PKD2, AMOTL1, CHEK1, GABRB2, DARS1, BMPR2, MAGT1, SPRED1, NDRG3, GLCCI1, SETBP1, MTDH, CPD, SNAPC1, LRP6, SENP6, TBC1D19, ESRP1, EFCAB7, PDHX, BCLAF3, CACHD1, RSPRY1, OTUD4, CDK5RAP1, LRRC1, KATNAL1, TET3, CHM, PEX3, BAZ1A, CRY1, SWAP70, ZNF512, TUSC3, CDH7, MYO5A, HNRNPH3, RAPGEF1, DENND4C, STRN, PALS1, CAPS2, NOL10, MKLN1, PDCD6IP, CDH10, GARRE1, SETD2, WRN, FBXL5, FHIP2A, SESN1, PREX2, COL14A1, NAA35, BAZ2B, SAMD8, ATG3, ARHGAP21, ZFYVE26, ANAPC5, ZDHHC2, PREPL, HAT1, OTOGL, PIKFYVE, NPTN, KIF27, ADD1, RPS6KA6, PLEKHA1, NDUFV2, INO80, LTBP1, TAOK3, ATG7, TAB3, GPR180, SLC46A3, MEST, ATG4C, TMEM39A, SETD3, SWT1, ELP1, LMLN, CDK14, DMXL1, AKAP11, SIPA1L1, VPS53, LTN1, MSH3, RASAL2, TBCEL, INPP5B, ARMH3, INVS, KIF24, BLTP1, TNKS2, GLG1, SUCLG1, NFXL1, LUC7L3, LMBRD1, TBCCD1, ITGAV, PPIG, NISCH, GUCY1A2, ADAM10, C5, PTPN11, SLC4A7, VIRMA, MPHOSPH8, DDX21, DNAH10, PAM, ATP9A, SH3GLB1, GFM1, FKBP9, KCNMA1, ITGA1, L2HGDH, SYNJ1, USP9X, GGNBP2, CDC27, ARIH2, LPGAT1, CC2D2A, CMAS, PSPC1, ZW10, OSBPL1A, UNC80, CYFIP2, POMT2, DNAJA2, CEP63, PPP1CC, THOP1, ELF1, FYCO1, CDC5L, PRKCA, SPRED2, CDKAL1, ASAH1, MINPP1, STAMBPL1, ETFA, GTPBP1, SCN3A, UTP20, AFTPH, GPAM, ICA1L, CNOT2, GDI2, DPP8, BAZ2A, RAD23B, SCFD1, INTS2, PBX1, SYT1, GTF2A1, EP300, TMEM161B, HDLBP, AEBP2, TRAF3, DCK, CAT, ANKRD12, BLTP3B, IPO7, HUWE1, MFSD8, RNF10, OSBPL10, DOP1A, MSMO1, SULF1, PAPOLA, HAUS1, FAT1, ARFGEF2, FCHO2, FAM91A1, HERC3, ARFIP1, ACADM, MAP2K4, PAFAH1B1, EEF2K, CFAP251, UNC5D, TEX10, DPYD, TRIP11, SPATA6, AAGAB, SPICE1, SLC4A8, CHMP2B, TBC1D15, ZBTB10, NEK3, RTN1, MICU3, ASNS, PRKAR2A, MAP3K15, GPD1L, NBR1, U2SURP, UFSP2, SEC24B, SRP72, MAPK9, METTL9, RIF1, DENND2B, HELB, ARCN1, NPHP1, DDX50, CACNA2D1, ERC1, BLTP2, AP1G1, TNPO2, CDC40, SCAP, KAT7, HFM1, KIFAP3, MTM1, SEC23A, MAN1A2, XRCC6, CA5B, ELK4, CAMTA2, AMPH, SSH1, ECD, EIF3M, NPEPPS, ARHGAP12, GOSR1, RANBP17, SOS2, PARP6, TEX2, DCP2, FAM117B, PPP6R2, ESCO1, YME1L1, TC2N, TMEM131, PTEN, CBL, DYNC1I2, TSLIG3B, VPS26A, DROSHA, IRAK3, CDC14A, TTC28, KIAA0753, ADAMTS9, CCDC6, DPY19L4, SEC22C, SNX30, AHI1, NUP98, AFG2A, ENPP1, RPAP2, TXNL1, TCP1, WDR41, PIGU, DPY19L1, COG6, FOXN3, DNAJC7, QSER1, MME, SENP7, USP30, PLAA, KCNN2, LYST, TTC13, DDHD1, FBXO42, ANKRD17, DBT, WDR48, CCSER2, ZNF608, ECT2L, TBC1D8, BTBD7, SUSD1, CREBBP, NGLY1, MTX2, PCDH15, UBE4A, RUSC2, ATP6V1H, CDKL4, COPB2, RANBP9, BRAF, ARHGEF12, CSGALNACT2, CNOT1, SIN3A, ORC3, DARS2, LRRC40, ARHGEF11, POLK, LRCH2, USP8, USP33, MYEF2, PTPN13, ACOX1, ZC3H15, MEMO1, SIPA1L2, HELZ, SLK, MDM2, ZNF827, USP12, GRIN3A, SPPL3, EPB41L1, SNAPC3, SMC4, CWC27, CDK13, VPS13A, KANSL2, CHD4, ATG14, MGAT5, RUNX1T1, GK5, MIER3, SUPV3L1, PARP8, STRBP, ANO5, LRPPRC, GRIP1, POU2F1, RSF1, PCF11, CRBN, ZBTB8A, AKAP8L, PRPF19, ELAVL2, SESN3, SYNE2, PPP2R2B, DEGS1, TNKS, MCCC1, ATG13, CTNNA1, DEK, MBNL3, CEP76, FANCM, SAV1, BRD8, DST, ARHGAP32, INTS8, ORC4, EBAG9, NPAT, SH3D19, NCKAP1, POF1B, WNK3, ACER2, TRMT11, SLC29A1, PIGN, RBBP5, ARHGAP6, USP37, MICAL3, DENND2A, ABRAXAS2, SMS, LRRFIP2, ABL1, AMOT, CLASP2, AKT3, FZD3, TESK2, GRIK1, CEP85L, UCHL3, MTHFD2L, COPS2, RBM26, SLC26A4, DHX40, XPOT, FRA10AC1, MLLT3, DLG1, ANKRD40, ME2, PHLPP1, ASXL2, SLIT2, TIAM1, AHCTF1, SETX, N4BP1, UIMC1, TOP1, AREL1, SERGEF, WDR7, ZBTB11, GALNT11, PRKAB2, FRMD3, GULP1, CCT8, OGA, DOCK9, BIRC6, ANK3, GART, SRPK1, AMBRA1, PGM1, RUFY3, GALK2, FAM114A2, SGSM1, AGGF1, SATB1, ANK2, CLPX, FDFT1, ZNF280D, ABCD2, EIF4G1, DOCK5, OMA1, ZFAND4, LMNB1, MTMR3, HIVEP1, NUP133, SLC38A6, EDC3, SLC8A3, PAN3, MBNL2, PLCL1, HERC1, DZIP3, EPRS1, ACTR2, MTMR10, AGBL3, MMP16, TMEM8B, TAF2, XPO6, TBC1D14, CFAP210, PEX1, SLCO4C1, STK17B, SMC6, CERKL, ARPC2, ZFHX4, PTGES3, NR2C1, WDR13, NIPBL, RECQL, PCYT1B, TENT2, BBS7, DYRK1B, PUM2, NELL2, ACTR3, ST7L, UTP18, SFXN1, PRDM4, ENAH, MAP3K1, TUT7, PPP2R5C, HELQ, KTN1, CLIP4, ETV1, KLHL24, NFIB, INPP5F, B4GALT6, AASS, RAB11A, MYO6, TM9SF3, OPA1, USP43, RASA2, NEMF, CCNI, ANKRD28, EXOC1, WASF2, RINT1, TMOD3, QRICH1, SCAF4, GDAP2, UBE3B, TDP2, RC3H1, RNF149, TARS3, DLD, MACF1, KDM3A, ST7, P4HA1, FAM135A, SUCLG2, USP53, PSMD12, ZMYM4, EFHC1, ALG6, ARHGEF9, IFT74, FAF2, TANC2, PIK3R4, POSTN, PKN2, SMG7, GPCPD1, CDK7, RFX4, POLI, YTHDC2, ANO6, FXR1, ZKSCAN1, PLCL2, SLC38A11, WWP1, CPT2, FHOD3, ARMC2, PRPF8, FBLIM1, HSF2, FYTTD1, CNTN5, SERPINI1, MIB1, POGZ, SMAP1, CHST15, HOOK1, NAA25, SRGAP1, MAP3K2, RELCH, GDPD1, RNF111, PRPF40A, CNTN1, BRD10, ANKIB1, SYTL5, IMMT, AHCYL2, STAG2, HEATR5A, ZMYND8, ATP5F1A, DIXDC1, MICU1, MGAT4A, RNF19A, TNPO1, XRCC5, DPY19L2, CAPRIN2, TCERG1, FOXO3, DNAJC16, RHOBTB3, TERF2, STARD7, IPO5, ADAM23, TSHZ2, SMAD2, PLCB1, DHX36, CHD7, APPL2, CSDE1, HNRNPM, RPS6KC1, MTMR1, ELL2, GYS1, WASL, DAB1, CLIP1, TRRAP, CENPF, PTPRR, TLK2, SETDB1, GOLGA4, ZC3H6, RBL1, INTU, SLC41A2, SCAPER, DDX52, STT3A, RHOT1, CLK4, MYO1E, MPHOSPH9, KLHL5, PPP2R1B, CROT, LONRF1, WDR36, MPDZ, PRKD2, SRSF11, KANSL1L, BRD4, KDM3B, PTPN1, PAK2, PPP2CB, ARPP21, SRP68, NOC3L, SENP1, NFAT5, DCP1A, XPO7, ARNT, NCOA6, ANGEL2, GANC, REPS2, IRAK4, SCN9A, VAT1L, FBXL4, RICTOR, CDC42, GREB1L, PUS7L, GAB1, RBM5, KALRN, SCRN1, FNBP1, ZEB1, AP1S2, MTMR4, DCAF17, ERI3, FAM184A, ORC5, RBM6, GSK3B, RPN1, PLA2G4A, LARP4, ZZZ3, ANKRD42, INPP4B, NEDD4L, SNX14, MFSD11, RPS6KA3, TOP2B, FUBP3, ANGPT1, FBXO21, TRIT1, SLAIN2, SAE1, SUMF1, WDR19, KIF20B, PRDM10, CUL2, TBPL1, CDS1, UBA6, PCMTD1, HSDL2, PPIP5K2, NAA15, FBXW4, DENND4A, PRR14L, LCORL, FBXO8, DSCAM, DNAJC13, GTF2E2, CHD8, MAPK10, CADPS2, SLC44A1, SNRK, LMBRD2, PLXNC1, SCN2A, ERCC8, RABGEF1, FERMT2, DDX17, ANKFY1, NAA16, MTMR7, DRG1, FOXN2, OXCT1, UGDH, MMAA, BCAS3, SCN8A, ANKH, PDCD4, BCO2, TMX4, MED14, CCDC62, LSG1, ATP10D, SLC39A6, SSX2IP, MED1, LRCH3, N4BP2, SPRYD3, DSTYK, ACSS3, PGM3, EIF3A, CBX1, CHD2, NEK9, CEP70, KRIT1, SMC3, E2F6, PCLO, RNF14, HTRA1, ACO2, ZC3H14, SUZ12, GKAP1, G2E3, SMAD4, ANKRD46, DENND5A, SEC62, CCDC66, THRB, FKTN, DNAJC1, RAB10, ADAMTS6, CUL5, POLR2B, APP, HMGCLL1, SMARCA1, GGT7, WSB1, XPR1, CNKSR2, VPS45, PLCB4, PAK1, RASGRF2, DOP1B, PRKAR1A, TUBD1, KIF5B, MAGI3, EXOSC7, UBA3, NF1, ATG2B, UBE2J1, HNRNPUL1, UBE3A, JMJD1C, ASB1, SEC24A, REPS1, FBXO38, SLC38A9, PPIL4, HSPA4L, TRPM7, SMARCA2, POLR3A, GPHN, CACNB1, TRIP4, NUP155, AATF, SORCS3, PPP6R3, WDFY3, SMU1, XPO1, SEC31A, TUBE1, NDST3, SYT16, OSBPL8, ARIH1, PRCP, SLC38A1, RCL1, UBR1, WDHD1, FAM124A, SLC30A7, SCYL3, SNRNP40, ODR4, SND1, PGM2L1, DHX15, PPIP5K1, SETDB2, QTMAN, FANCI, JAK2, ANO4, MTF2, RYK, DNAJC6, NOL4, THSD7A, USP6NL, XRN1, PHF20L1, PTPN9, PHACTR4, CDK12, CLNS1A, UNC13C, SLC30A9, SENP2, SNTB2, RUFY2, PRRC2C, EPC1, VAPB, XPO4, WDR35, ANKRD44, IL6ST, UNC13B, ERCC6L2, ENTPD7, FMNL2, DNAL1, PTPN21, EPS15, MSL3, RAB27A, UBA5, BBS2, SEC63, ARID4A, ADAR, FRAS1, SLC35F5, DERL1, KCNT2, SNX13, NSUN7, MTOR, OSBPL11, WDR75, MTR, TTLL7, NIN, SMARCA5, TARS1, DICER1, GOLGA5, EEA1, BLZF1, ROCK1, DGKH, PAPOLG, RAPGEF2, CEP290, KLHL3, APC, CNTLN, RNF38, LARP4B, ZC3H13, DDI2, RLF, EML5, IFT172, GRIK2, ATR, STON2, ATOSA, POLR1B, MYCBP2, TRPC4AP, TMEM116, FAM169A, RMND1, MBTPS2, TTC17, FSD1L, STXBP3, KAT6A, GOLGB1, YWHAZ, HECTD1, KPNB1, TNPO3, BMAL2, ATE1, UBQLN1, WNK1, RNF180, GRIA2, EIF4ENIF1, DNMT1, POLH, PPP2CA, KIAA0319, EIF2AK3, ATAD2, VMP1, HSP90B1, SHOC2, SOAT1, CCDC88A, SLC35B3, EDEM3, PDK3, MORC2, PRKD3, CEP78, OBI1, ELAPOR1, AIFM2, PRPS2, CPNE3, RIC8B, PRKAA2, SYDE2, USP45, AKT2, CANX, GABRG2, CACNA1E, CPEB4, SPAST, MTO1, CRLF3, PCMT1, UBXN2A, ANKRA2, FLVCR1, SLC22A3, PSIP1, PTDSS1, NAP1L1, SLC36A4, MAGI1, DCUN1D1, ATP7A, ZNF106, TRMT1L, CCDC47, NT5C2, PRUNE2, ERCC6, CHD1, TWF1, FH, RECK, PSMD2, HSPD1, CUX1, ACVR1, DDX42, RIMS1, HIPK3, MTREX, TFIP11, ZNF652, PPP1R21, FBN1, FANCD2, OSGIN2, TP53BP2, PARD3, MAPKAPK5, CTR9, PKHD1L1, TMEM87A, FOXK2, ARID2, EHBP1, TTC39B, ACSL3, CCNY, DNAJC3, GTF2I, ABCB10, RNF2, TCTN2, MYO5C, HP1BP3, EIF4G2, SPPL2A, TBC1D5, PDE10A, RB1, DLST, PRKCE, RAPGEF5, ALG13, CDCP1, NOP58, CBFA2T2, FAM171B, IBTK, SIRT1, FKBP8, CTNND1, ACACA, RDH11, CLINT1
